Paper: PMC12595738
Source: Rummagene, which extracts columns of genes from supplementary tables. Genes are given as human symbols even where the study used another organism, and not in the table's order.

Column: 13293_2025_Article_771.nxml-Table_1-Gene
Genes (21): IGF1R, TBP, SRD5A1, SLC2A4, IGF1, CYP11A1, PGF, SLC2A1, CYP17A1, YWHAZ, FLT1, SCARB1, ANGPT2, VEGFA, STAR, TGFB1, IGF2, CYP19A1, HSD3B1, IGF2R, KDR
